Source: Rummagene, which extracts columns of genes from supplementary tables. Genes are given as human symbols even where the study used another organism, and not in the table's order.

Genes (7): ATM, CTNNB1, EGFR, KIT, KRAS, MLH1, RET
Column: NIHMS1616172-supplement-Supplementary_Data.docx-2-Gene
Caption: patient’s samples, whole genome sequencing, and targeted single amplicon sequencing are provided in the **Supplementary Methods**

Paper: PMC7430178
